Paper: PMC6487800
Gene lists read by software from the paper's tables and supplementary files (Rummagene). Names were converted to human gene symbols, whatever the organism studied; row order is not kept.

Column: peerj-07-6778-s001.xlsx-Gene-Gene
Caption: Second, candidate data extraction: 1,628 osteoporosis-related candidate genes/microRNAs and 13,264 candidate evidence sentences (**Table S1**)  1,628 potential osteoporosis-related genes/microRNAs and their supporting literature sentences for manual curation in OsteoporosAtlas1.0Column 1: osteoporosis-related genes’ entrez gene symbol and microRNAs’ name. Column 2: PubMed ID of potential supporting literature. Column 3: Potential supporting sentence text  Click here for additional data file
Genes (1472): A1CF, AACS, AASS, ABCA3, ABCA4, ABCB1, ABCC1, ABCC6, ABCG2, ABL1, ABO, ACAA1, ACADS, ACD, ACE, ACHE, ACLY, ACOT13, ACOX1, ACP3, ACP5, ACR, ACTN3, ACTN4, ACVR1, ACVR2A, ADA, ADAM17, ADAMTS1, ADAMTS10, ADAMTS5, ADCY10, ADGRV1, ADI1, ADIG, ADIPOQ, ADM, ADO, ADRA1D, ADRB1, ADRB2, AFM, AFP, AGA, AGFG1, AGO2, AGPS, AGR2, AGT, AGTR1, AHR, AHSG, AIFM2, AIMP1, AIRE, AK2, AK3, AKT1, AKT2, ALB, ALDH2, ALDH3B2, ALDH7A1, ALG1, ALOX12, ALOX15, ALOX5, ALPK1, ALPL, AMELX, AMH, ANG, ANKH, ANP32A, ANPEP, ANTXR2, ANXA2, ANXA7, AOC1, AOPEP, AOX1, AP2A2, AP4B1, APEX1, APOA1, APOB, APOC3, APOE, APP, APTX, AR, ARAF, ARCN1, ARFIP2, ARG1, ARHGAP1, ARHGAP31, ARHGAP9, ARHGEF1, ARHGEF28, ARHGEF3, ARMC10, ARRB1, ARRB2, ARSL, ASIC1, ASL, ASPA, ASPSCR1, ATAD2, ATF4, ATM, ATN1, ATP11A, ATP2C1, ATP6AP1, ATP6V0D2, ATP6V1B2, ATP6V1G1, ATP8A2, ATR, ATXN1, AZI2, B2M, B3GAT1, BABAM2, BAG3, BAX, BBS9, BBX, BCHE, BCL2, BCL2A1, BCL2L10, BCL6, BCS1L, BDNF, BEST1, BFSP1, BGLAP, BGN, BHLHE22, BHLHE40, BMF, BMI1, BMP15, BMP2, BMP4, BMP5, BMP6, BMP7, BMP8B, BMX, BPIFA1, BRAP, BRCA1, BRCA2, C12orf57, C1QBP, CA1, CA10, CA2, CA5A, CA8, CABIN1, CAD, CAGE1, CALB1, CALCA, CALCB, CALCR, CALM3, CALR, CAMKK2, CAMP, CANT1, CAP1, CAPN9, CARD18, CASP3, CASP9, CASR, CAST, CAT, CAV1, CBFB, CBR1, CBS, CCDC170, CCKBR, CCL14, CCL2, CCL20, CCL21, CCR1, CCR2, CCRL2, CCS, CCT4, CD109, CD14, CD160, CD163, CD2, CD24, CD28, CD34, CD38, CD3E, CD3G, CD4, CD40, CD40LG, CD44, CD47, CD5, CD5L, CD6, CD79A, CD8A, CD9, CDA, CDC42, CDCA7L, CDH1, CDH17, CDK5, CDK5RAP2, CDKN2A, CDX2, CEACAM3, CEACAM5, CEL, CELA1, CER1, CFAP20, CFD, CFTR, CGA, CHAD, CHD4, CHD7, CHDH, CHGA, CHKA, CHM, CHP1, CHRFAM7A, CIITA, CISD2, CISH, CIT, CLC, CLCN5, CLCN7, CLDN11, CLEC16A, CLEC3B, CLIP1, CLNK, CLTA, CLTC, CNDP2, CNOT1, CNOT3, CNOT4, CNOT8, CNR1, CNR2, COG2, COL15A1, COL1A1, COL1A2, COL2A1, COL6A1, COL8A2, COLQ, COPE, COPG1, CORIN, CORO1A, CORT, COX10, COX15, CPA1, CPB1, CPD, CPE, CPN1, CPSF4, CR1, CREB3, CRH, CRHR1, CRIM1, CRIPTO, CRIPTO3, CRP, CRTAP, CRX, CRYGC, CSF1, CSF1R, CSF2, CSF3, CSK, CSN3, CST2, CST4, CSTB, CTHRC1, CTLA4, CTNNB1, CTSA, CTSB, CTSK, CTSL, CTSS, CX3CL1, CX3CR1, CXCL10, CXCL12, CXCL16, CXCL2, CXCL8, CXCR6, CYCS, CYLD, CYP17A1, CYP19A1, CYP1A1, CYP1A2, CYP1B1, CYP21A2, CYP24A1, CYP27A1, CYP27B1, CYP2C9, CYP3A4, CYTH1, DAND5, DBH, DBNL, DBP, DCAF13, DCAF6, DCD, DCLK3, DCT, DCXR, DDAH2, DDR2, DEFA1B, DEFA4, DEGS1, DES, DHPS, DHX9, DKK1, DLG3, DMD, DMPK, DMTN, DNM2, DOCK11, DPEP1, DPP4, DPPA2, DPT, DPYD, DPYS, DSPP, DST, DUSP3, DVL2, DYM, DYNC1H1, DYNLL1, DYNLT1, E2F2, EAF2, EBP, ECD, ECI1, EDN1, EEF1A2, EGFR, EGR2, EGR3, EHD1, EHD2, EHD4, EIF2AK3, EIF2S1, EIF3B, EIF5B, ELF3, ELN, EMD, ENAH, ENO1, ENO3, ENOSF1, ENPEP, ENPP3, EP300, EPB41, EPHA1, EPHA4, ERCC1, ERCC4, ERCC5, ESR1, ESR2, ESRRA, ETV4, EXOG, EXOSC1, EXT1, F10, F11R, F2, F2R, F8, FABP6, FAP, FAS, FASLG, FAT1, FBLN5, FBN1, FBN2, FBXO32, FBXW11, FCAR, FDPS, FES, FEV, FEZF2, FFAR4, FGF10, FGF19, FGF2, FGF21, FGF23, FGFBP1, FGFR3, FHL2, FICD, FKBP1A, FKBP5, FKBPL, FLCN, FLNA, FLNB, FLVCR2, FN1, FOS, FOSB, FOSL1, FOXA1, FOXO3, FOXP3, FOXRED1, FRZB, FSHB, FSHR, FTH1, FTMT, FTO, FUS, FUT1, FUT2, FUT4, FYN, FZD1, GABPA, GAL, GALE, GALNT3, GAN, GAP43, GAPDH, GAS7, GAST, GATA4, GBE1, GC, GCA, GCG, GDF11, GDF2, GDNF, GET4, GFPT1, GGCX, GH1, GH2, GHR, GHRH, GHRL, GHSR, GIP, GIPR, GIT1, GJA1, GJA4, GK, GK2, GKN2, GLA, GLB1, GLI2, GLO1, GLP1R, GLS, GLYAT, GNAQ, GNAS, GNRH1, GNS, GOT1, GPA33, GPATCH1, GPER1, GPNMB, GPR162, GPR183, GPR65, GPR68, GPS1, GPS2, GPX1, GPX3, GREM2, GRN, GRP, GSK3B, GSR, GSS, GSTM1, GSTM2, GSTM3, GSTP1, GSTT1, GTF2B, GTF2H5, GTPBP1, GUCY2C, GUCY2F, GYS1, H1-1, H1-4, H2AX, H3C12, HADHA, HAL, HAMP, HAP1, HAS2, HAUS3, HBA2, HBB, HBM, HCRT, HDAC1, HDAC4, HDAC5, HEBP1, HELLS, HEXA, HEXB, HEY1, HEY2, HEYL, HFE, HGF, HIF1A, HIP1, HIP1R, HIRA, HIVEP2, HIVEP3, HJV, HLA-A, HLA-B, HLA-DMB, HLA-E, HM13, HMBS, HMCN1, HMGA2, HMGCR, HMOX1, HNF1A, HNMT, HNRNPAB, HOXB6, HP, HPD, HPGDS, HPN, HPRT1, HPSE, HSD11B1, HSD11B2, HSD17B2, HSD17B6, HSD3B1, HSH2D, HSP90AA1, HSP90AB1, HSPA4, HSPA4L, HSPA5, HSPA8, HSPD1, HSPE1, HTR1E, HTR2A, HTR2B, HVCN1, HYCC1, HYLS1, IAPP, IBSP, ICAM1, ID4, IDO1, IDS, IDUA, IFIT3, IFNA13, IFNA2, IFNAR1, IFNB1, IFNG, IFT122, IGF1, IGF1R, IGF2, IGFBP1, IGFBP2, IGFBP3, IGFBP4, IGFBP5, IHH, IKBKB, IKBKG, IL10, IL11, IL15, IL17A, IL17F, IL17RA, IL17RC, IL18, IL1A, IL1B, IL1R2, IL1RN, IL2, IL20, IL23A, IL25, IL2RA, IL3, IL31, IL31RA, IL34, IL37, IL4, IL4R, IL6, IL6R, IL6ST, IL7, INHBE, INPP4A, INPP4B, INS, INSL3, INSM1, INSRR, IRAK1, IRAK3, IRF6, IRF8, IRS1, ISM1, ITGA1, ITGA2, ITGA2B, ITGAM, ITGAV, ITGAX, ITGB3, ITIH4, ITLN1, ITM2C, IVD, JAG1, JPH2, JPH3, JPT1, JUN, JUNB, KALRN, KCNH6, KDM4B, KDM5D, KDM6B, KHDRBS1, KHDRBS3, KIFAP3, KIN, KIR3DL1, KL, KLF10, KLHDC2, KLHL27, KLK3, KLK8, KNG1, KNL1, KREMEN1, KREMEN2, KRT10, KRT15, KRT27, KRT3, KRT5, KRT83, LAMA3, LARS1, LAT, LAX1, LBP, LCAT, LCK, LCMT2, LCT, LDLR, LEP, LEPR, LGALS8, LGI1, LIF, LIFR, LIN7A, LIN7B, LIPA, LIPE, LMNA, LMNB1, LMX1B, LOX, LPA, LPAR1, LPAR4, LPL, LRAT, LRP1, LRP2, LRP4, LRP5, LRP6, LSM10, LSS, LTA, LTB, LTB4R, LTF, LY86, LY96, LYST, MAB21L2, MAF, MAGEA3, MAL, MAP2K1, MAP2K2, MAP2K3, MAP2K5, MAP2K6, MAP3K10, MAP3K9, MAP4, MAPK11, MAPK14, MAPK3, MAPK7, MARCHF10, MARCHF2, MARCHF7, MARK3, MAT1A, MATN3, MBD2, MBL2, MBP, MC3R, MC5R, MCHR1, MCOLN1, MDK, ME2, MECP2, MED1, MEFV, MEN1, MEPE, METTL21C, MFGE8, MGP, MICU1, MID1, MIER1, MIF, MIIP, MIP, MITF, MKS1, MLC1, MLLT1, MLXIPL, MLYCD, MMP1, MMP12, MMP13, MMP14, MMP16, MMP19, MMP2, MMP3, MMP7, MMP8, MMP9, MMRN1, MOS, MPI, MRAP, MRPL49, MRRF, MRS2, MSC, MSLN, MSTN, MSX1, MSX2, MT-ATP6, MT-CO2, MT-CO3, MT-ND3, MT-ND4, MT1G, MTDH, MTHFR, MTOR, MTPN, MTSS1, MTX1, MUC5AC, MUC5B, MUC7, MVD, MX1, MYH1, MYO5A, MYOM2, NAF1, NANOS1, NANOS3, NAPSA, NAT9, NBAS, NBPF1, NBPF9, NBR1, NCF4, NCOA3, NCOR2, NCS1, NDRG1, NDST1, NDUFA12, NDUFA6, NDUFAB1, NDUFB4, NDUFS2, NDUFS4, NECTIN1, NEIL3, NELFCD, NELL1, NEUROD1, NF1, NFATC1, NFIC, NFKB1, NFKBIZ, NFYA, NGF, NHLH1, NHS, NIN, NKRF, NLRP1, NMU, NMUR1, NNT, NOD2, NODAL, NOG, NONO, NOS1, NOS2, NOS3, NOTCH2, NOVA2, NOX4, NPM1, NPR1, NPS, NPTXR, NPY, NPY2R, NQO1, NR0B1, NR0B2, NR1H2, NR1H3, NR1I2, NR2C2, NR3C1, NR3C2, NR4A2, NR5A1, NRIP1, NSD1, NTF3, NTN4, NTRK2, NTRK3, NUDT6, OAF, OAT, ODF1, OGA, OGT, OPN1MW2, OPN1SW, OPTC, OR10AD1, OR10J5, OR10K1, OR10K2, OR10P1, OR10R2, OR10T2, OR10X1, OR10Z1, OR11L1, OR13C4, OR13F1, OR14K1, OR14L1, OR1C1, OR1N1, OR2AK2, OR2B3, OR2B6, OR2F2, OR2G2, OR2G3, OR2I1, OR2J1, OR2L2, OR2M3, OR2M7, OR2T27, OR2T33, OR2T35, OR2T4, OR4F29, OR51F1, OR52K2, OR5K2, OR6F1, OR6K2, OR6K6, OR6N1, OR6Y1, OSBPL1A, OSCAR, OSTF1, OTOL1, OTOR, OVGP1, OXA1L, OXT, OXTR, P2RX3, P2RX4, P2RX7, P2RY12, P2RY13, P2RY2, P2RY4, P4HB, PAEP, PALM, PAM, PAPPA, PAX5, PCSK1N, PCSK7, PDC, PDGFA, PDGFB, PDIA3, PDK1, PDLIM4, PDLIM7, PDP1, PEG10, PEPD, PER1, PFDN4, PFDN5, PGPEP1, PGRMC1, PHC3, PHEX, PHF20, PHGDH, PHKA2, PHPT1, PI3, PIGS, PIM1, PIN1, PIPOX, PIR, PITX2, PKIG, PLA1A, PLAC8, PLAT, PLAU, PLCG2, PLEKHO1, PLG, PLIN1, PLIN4, PLOD1, PLS3, PLXNA2, PMEL, PMPCA, PMPCB, PNPLA6, POLE4, POLL, POLR1E, POMC, PON1, POR, POSTN, POU3F2, PPARA, PPARG, PPIB, PPIF, PPIG, PPOX, PPP1R12A, PPP1R2C, PPP1R3A, PPP2CA, PPP3CA, PRB1, PRDM2, PRDX2, PREP, PRG4, PRH2, PRIMA1, PRKCD, PRL, PRND, PROP1, PRPF40A, PRSS55, PRUNE1, PSEN1, PSEN2, PSMB8, PSMG1, PTAFR, PTCH1, PTGDR, PTGER4, PTGS2, PTH, PTH1R, PTHLH, PTK2B, PTN, PTOV1, PTPN1, PTPN11, PTPN6, PTPRC, PTPRF, PTPRU, PTRH2, PTS, PXDN, QPCT, QPRT, QRFPR, QRSL1, RAB3D, RAB5C, RAC1, RAC2, RALA, RALGDS, RAP1A, RAPGEF1, RASA1, RB1, RBL2, RBM45, RBP4, RECK, REL, RELB, REN, RENBP, RETN, RGN, RGS12, RHAG, RHOA, RHOV, RIPK1, RMI1, RNF128, RNF185, RNPEP, ROR2, RORB, RORC, ROS1, RPGRIP1L, RPIA, RPL29, RPS6KB1, RPS6KB2, RRBP1, RRM1, RRM2, RRS1, RSPO1, RSPO3, RTN4R, RUNX1T1, RUNX2, RUNX3, RXFP2, RYR1, S100A1, S100A12, S100A8, S100G, S1PR1, S1PR2, SAG, SALL1, SARM1, SATB2, SBDS, SCARB1, SCD, SCG5, SCGB1A1, SCN10A, SCT, SDS, SEC14L2, SELPLG, SEMA3A, SEMA3B, SEMA3F, SEMA4D, SEMA6A, SERPINA1, SERPINA2, SERPINA6, SERPINB1, SERPINB9, SERPINC1, SERPIND1, SERPINE1, SETD2, SFRP1, SFRP4, SFXN1, SGCA, SGCB, SGPP1, SH3BP2, SHBG, SHC1, SHF, SIGLEC15, SIK1, SIRT1, SIRT2, SIRT3, SIRT6, SIT1, SIX6, SKIL, SLAMF7, SLC11A2, SLC12A1, SLC12A2, SLC14A1, SLC17A7, SLC22A11, SLC22A9, SLC23A2, SLC25A18, SLC25A22, SLC26A3, SLC26A7, SLC27A5, SLC2A1, SLC33A1, SLC34A1, SLC34A3, SLC35A2, SLC39A1, SLC45A2, SLC4A2, SLC51A, SLC5A5, SLC5A7, SLC5A8, SLC6A4, SLC7A1, SLC7A11, SLC7A7, SLCO2A1, SLURP1, SMAD1, SMAD2, SMAD3, SMAD4, SMAD5, SMAD6, SMARCA2, SMC2, SMCP, SMN2, SMPD1, SMR3B, SMS, SMTNL1, SMUG1, SMURF1, SNRNP70, SNRPF, SNRPN, SNX10, SOCS3, SOD1, SOD2, SOS1, SOST, SOSTDC1, SOX3, SOX4, SOX6, SOX9, SP1, SP6, SP7, SPAG8, SPARC, SPNS1, SPON1, SPP1, SPRN, SPRR1A, SPRY1, SPTBN1, SQOR, SQSTM1, SRC, SRI, SRL, SRM, SRR, SRY, ST3GAL4, STAB2, STAT1, STAT3, STS, SUCLA2, SULF1, SUPT20H, SYT7, TACR1, TAF7L, TAL1, TANK, TAOK3, TAPBP, TBC1D1, TBC1D8, TBCA, TBL1X, TBX1, TCF19, TCF4, TCHH, TCIRG1, TEC, TEK, TENM1, TERT, TES, TEX10, TF, TFCP2, TGFA, TGFB1, TGFB2, TGFB3, TGFBR2, TGM2, THBS1, THEM4, THEM5, THRA, THRB, THSD4, THSD7A, TIMM8A, TIMP1, TIRAP, TKT, TKTL1, TLE5, TLR2, TLR4, TMEM131, TMEM135, TMEM37, TMTC1, TNF, TNFAIP3, TNFAIP6, TNFRSF11B, TNFRSF17, TNFRSF1A, TNFRSF1B, TNFRSF6B, TNFSF11, TNFSF13B, TNIP1, TNNT1, TNPO1, TOB1, TOP3A, TP53, TP53INP2, TPH1, TPMT, TPO, TPRG1L, TRAF3, TRAF3IP2, TRAF6, TREML2, TRH, TRIM31, TRIM32, TRIM47, TRIM54, TRIM63, TRIO, TRO, TRPV1, TRPV4, TRPV5, TRPV6, TSC22D3, TSHR, TSPAN1, TSPAN6, TSPAN7, TTPA, TTR, TUBGCP4, TUFM, TWIST1, TWSG1, TXN, TXNRD1, TXNRD2, TYR, TYRO3, TYRP1, UBD, UBE2D1, UBE2K, UBE2Z, UCN2, UGT1A1, UGT1A8, UGT2B17, UGT8, USE1, VDAC1, VDR, VEGFA, VIP, VIT, VKORC1, VPS11, VPS13B, VPS35, VPS51, VPS52, VPS72, VTN, WAPL, WDHD1, WDR5, WDTC1, WHRN, WIF1, WLS, WNK4, WNT1, WNT10B, WNT16, WNT3, WNT3A, WNT4, WRN, WWP1, XIRP1, XPNPEP1, XPR1, ZBTB40, ZDHHC13, ZDHHC17, ZDHHC4, ZKSCAN7, ZMPSTE24, ZNF2, ZNF384, ZNF410, ZNF467, ZNF521
